Paper: PMC3357420
Source: Rummagene, which extracts columns of genes from supplementary tables. Genes are given as human symbols even where the study used another organism, and not in the table's order.

Column: pone.0037361.s004.xls-Sheet1-Table_S3_Genes_over_1_5-fold_under-_or_overexpressed_in_response_to_miR-204
Caption: 1 (EDN1, also known as ET-1) and bone morphogenetic protein 2 (BMP2) (Figure 4, **Tables S3**)  Genes over 1.5-fold under- or overexpressed in response to miR-204.(XLS)  Click here for additional data file
Genes (99): RPL26, MRPS18C, HINT2, RDH11, PBX2, RBIS, GNA12, IFIT2, BTG3, RPL7L1, RPL21, CDC42, ERLIN1, ATP1A1, WDR1, PTGS2, CENPW, SPANXC, GMFG, FCAR, SDHC, MGAT4B, M6PR, ARPC4, TDP1, JARID2, TOMM7, WDR41, ERAP2, ACSL4, PRPF19, SERINC3, TGFBR2, TOMM5, DECR1, RPS29, SERP1, CHRNA5, IL6, RPL14, SHANK3, TRAPPC2B, SCML1, PIGF, EID2B, RPL7, ZNF394, SERF2, FAM217B, AP1S1, MED1, DLC1, IL11, STK40, ODAPH, FKBP14, BCL2L2, LRRFIP1, RPL10A, GATD3, UBE2J1, TMEM17, RPS27, PDPK1, SEMA3E, DBT, PKIA, ELL2, TXNDC5, ELOVL6, ZMAT3, IL1B, ZNF69, PTPRR, CRIP2, LFNG, ZNF549, CTXN1, USP14, DPY19L3, SHROOM4, MRPS17, AP1S2, METTL21A, RAB10, BIRC2, BTBD1, GNA13, PPP3R1, RPL31, SQSTM1, RPS17, PMM2, CSF2, RAB22A, NOP10, SPP1, ATG4B, CMIP

Column: pone.0037361.s005.xls-Sheet1-Table_S4_Genes_over_1_5-fold_under-_or_overexpressed_in_response_to_miR-379
Caption: known as ET-1 and bone morphogenetic protein 2 (BMP2) (Figure 4, Tables S3 and **S4**)  Genes over 1.5-fold under- or overexpressed in response to miR-379.(XLS)  Click here for additional data file
Genes (71): IL11, STARD13, CSTB, LHB, SUPT5H, PKIA, COXFA4L3, CDK6, GPX3, SCML1, PTK2, C1orf198, B4GALT3, GPR68, SERPINE1, ARL6IP1, CAPN5, MYO10, PIMREG, ADIPOR1, TPX2, PTGS2, CHSY1, ERGIC1, MLLT11, PDHA1, UBE2E3, RAB11FIP1, G0S2, RPS29, GNA13, FERMT1, RFTN1, TCOF1, GPAM, EDN1, CAV2, TPST2, HBEGF, AKR1C3, TRIM4, ANXA8, BTG3, SMAP1, ODAPH, SNRPC, MTMR2, HEBP2, RPL21, PMM2, LRRC26, PABPN1, EIF4G2, VASN, PGAP6, TXNDC5, LMCD1, RPL10A, NCOA3, NKIRAS1, CEMIP, BMP2, CALB2, SDE2, SLC5A6, TFPI2, COL4A2, CCNI, DESI2, MMACHC, HOMER2
